Source: Rummagene, which extracts columns of genes from supplementary tables. Genes are given as human symbols even where the study used another organism, and not in the table's order.

Genes (91): ACTN2, ADAM22, ADGRG2, AOX1, APLN, B4GALNT3, C14orf132, CABLES1, CARD16, CD180, CDH12, CEL, CES1, CILP2, CLCN5, CLEC3A, CLTRN, CRISPLD2, CSTA, CTXND1, CYP4F3, DCDC2, DMKN, DNAH5, DOK6, EPHB3, ERICH3, FAT3, FBXO27, FGFR3, FOXD3, FRMD4B, FSD1L, FSTL5, GKAP1, HELB, HLF, IGFL4, KCND3, KCNJ16, KCNK15, KCTD15, KISS1, LGR5, LIN28B, MAP1LC3B2, MAP3K9, MIDEAS, MYO7B, NELL2, NR4A3, NT5M, NTRK2, PAX7, PLCH1, PLCXD1, PLPPR5, PLXNA2, PROX1, PRUNE2, RGCC, RUNX1, SCEL, SH2B2, SH2D5, SH3TC1, SLC29A3, SLC37A2, SLC6A16, SLC9A1, SLC9A2, SLIT3, SPATA31G1, SRGAP1, STOX1, SUSD4, SYT14, TIGIT, TRIM67, TRPM3, UBAP1L, VAMP1, VTCN1, WDR72, WTIP, YPEL2, ZNF517, ZNF704, ZNF730, ZNF737, ZP1
Column: 41388_2020_1312_MOESM3_ESM.xlsx-Supplemental_NC_C_0_1_GENE_expr-hgnc_symbol; 41388_2020_1312_MOESM3_ESM.xlsx-Supplemental_NC_C_0_1_GENE_expr-external_gene_name
Caption: Supplemental NC_C_0X1_GENE expression_estimate

Paper: PMC7269909
